Source: Rummagene, which extracts columns of genes from supplementary tables. Genes are given as human symbols even where the study used another organism, and not in the table's order.

Genes (12): AIRE, FOS, FOXO1, GIGYF1, IFIH1, IRF1, NFKB1, NOD2, OTUD3, PITX1, SBNO2, ZFP36L1
Column: 13073_2021_996_MOESM3_ESM.xlsx-OVERVIEW-Gene
Caption: for viral RNA [49], which upon binding to RNA leads to the activation of IRF**3**  Additional file 3. Supporting data for Cluster 1 genes (Complete list of HITs and functional enrichment results)

Genes (160): ABCG2, ACKR4, ADA, ADAR, ADPRH, AGPAT3, ANGPTL6, ATP10B, B2M, BATF2, BST2, BTN3A1, BTN3A2, BTN3A3, C6orf15, CASP1, CCL20, CCL5, CD83, CEACAM1, CFB, CIMAP1B, CKMT1A, CKMT1B, CLEC1B, CMPK2, COXFA4L3, CPVL, CXCL10, CXCL11, CYP2J2, DDX60, DHRS2, DHX58, EIF2AK2, EPSTI1, ERAP1, ERAP2, ETV7, FZD4, GBP1, GBP4, GRB10, GSDMB, HELZ2, HFE, HLA-A, HLA-B, HLA-C, HLA-E, HLA-F, HLA-G, IFI16, IFI27, IFI35, IFI44, IFI44L, IFI6, IFIT1, IFIT2, IFIT3, IFITM1, IFITM2, IFITM3, IFNB1, IFNL1, IFNL2, IL15, IL15RA, IL32, IL7, IRF1, IRF7, IRF9, ISG15, ISG20, ITGAM, JAK2, KLHL29, KSR1, LAMP3, LAP3, LGALS9, LMO2, LTB, LTBP1, LY6E, MAP2, MX1, MX2, NFKBIA, NPIPB8, OAS1, OAS2, OASL, PARP10, PARP12, PARP14, PARP9, PHF11, PIK3AP1, PLAAT4, PLEKHA4, PLEKHF1, PLSCR1, PMAIP1, PML, PNPT1, PPM1K, PROCR, PRSS36, PSMB8, PSMB9, PSORS1C1, PXK, RAET1L, RARRES1, RASGRP3, REC8, RGL4, RIGI, RSAD2, RTP4, SEPTIN4, SH2B3, SHFL, SLC15A3, SLC26A4, SLFN5, SOCS1, SP100, SP110, SP140, SP140L, STAT1, STAT2, STAT4, TAP1, TAPBPL, TDRD7, TLR3, TMEM140, TNF, TNFAIP3, TNFSF10, TPK1, TRANK1, TRIM21, TRIM38, TRIM5, TYMP, UBA7, UBE2L6, ULBP2, USP18, WARS1, XAF1, ZC3HAV1, ZCCHC24, ZNFX1
Column: 13073_2021_996_MOESM3_ESM.xlsx-IFIH1-HIT
Caption: for viral RNA [49], which upon binding to RNA leads to the activation of IRF**3**  Additional file 3. Supporting data for Cluster 1 genes (Complete list of HITs and functional enrichment results)

Genes (196): ABCB1, ABTB2, ADM, AFAP1L2, AIF1L, AKAP12, ANXA6, ARL5B, ATF3, BLOC1S2, BST2, C6orf15, CADPS2, CASP1, CAVIN2, CCDC148, CCL5, CCN1, CDK5R1, CFB, CLU, CMPK2, COL16A1, CPEB4, CRYAB, CSRNP1, CTH, CTSL, CXCL10, CXCL16, CYP24A1, CYP2J2, DAB2, DDIT3, DDX60, DENND5A, DHRS2, DHX58, DNAJA4, DNAJB4, DNAJB9, DSE, DTNB, DUSP5, EIF2AK2, EMP1, ENTPD4, EPSTI1, FICD, FJX1, FKBP14, FOSB, FOSL1, FSCN1, GABARAPL1, GAS6, GBP1, GPX3, GRHL3, GULP1, H2BC12, H2BC5, H4C8, HELZ2, HES4, HLA-B, HLA-C, HLA-F, HMOX1, HSPA13, HSPA1A, HSPA1B, HSPA6, IER5L, IFFO1, IFI16, IFI27, IFI35, IFI44, IFI44L, IFI6, IFIH1, IFIT1, IFIT2, IFIT3, IFITM1, IFITM2, IFITM3, IFNB1, IFRD1, IGFL1, IGFL2, IL32, IRF2BPL, IRF7, IRF9, ISG15, ISG20, KLF10, KLF4, KREMEN2, KRT16, KRT17, KRT18, KRT24, KRT6A, KRT80, LAMP3, LAP3, LMO2, LTBP1, MCFD2, MERTK, MICB, MOB3C, MPP1, MT2A, MTF1, MX1, MX2, MYL2, MYO1B, N4BP2L2, NIBAN1, NKD1, OAS1, OAS2, OASL, PADI2, PADI4, PARP12, PARP14, PARP9, PDGFB, PHF11, PI3, PLEKHF1, PLSCR1, PLXDC2, PMAIP1, PML, PMP22, PNPLA8, PPP1R3F, PRDM1, PRSS23, PSMB8, PSMB9, PTGES, RAET1L, RASGRP3, RASSF1, RELB, RHEBL1, RHOV, RIGI, RNASE1, RRBP1, RSAD2, RTP4, SBNO2, SERTAD1, SHFL, SIX4, SLC15A3, SLC16A14, SLC26A4, SLC31A2, SLC41A1, SLFN5, SLPI, SOCS2, SP100, SP110, SPIRE1, STAT1, TACSTD2, TAP1, TIMP2, TMEM140, TPK1, TSPYL2, TUBB3, TYMP, UBC, UBE2L6, ULBP2, UPP1, USP18, VASN, WARS1, XAF1, ZC3HAV1, ZFAND2A, ZNF185, ZNFX1
Column: 13073_2021_996_MOESM3_ESM.xlsx-SBNO2-HIT
Caption: for viral RNA [49], which upon binding to RNA leads to the activation of IRF**3**  Additional file 3. Supporting data for Cluster 1 genes (Complete list of HITs and functional enrichment results)

Genes (184): ACOX2, ADAM8, ADIRF, ANKRD22, ANTXR2, ANXA6, AP1S2, ARAP3, ARHGAP31, ARL14, ATP2B4, AXL, BCL3, BIRC3, BST2, C4BPA, CALML5, CAV1, CAVIN3, CCDC102A, CCL20, CCL5, CD52, CD74, CD83, CFB, CHST13, CKAP4, CLEC2B, CMTM3, COL9A2, CORO1A, CSF2, CST1, CST4, CTHRC1, CTSE, CUX2, CX3CL1, CXCL1, CXCL10, CXCL11, CXCL16, CYP24A1, CYP3A7, DDX60, DHX58, DSE, EIF2AK2, EMP3, EPSTI1, ERAP1, ETS1, FGD6, FSIP1, GALNT10, GBP1, GBP4, GJB3, GJB4, GK, HELZ2, HLA-B, HLA-C, HLA-F, ICAM2, IER5L, IFI27, IFI35, IFI44, IFI44L, IFI6, IFIT1, IFIT2, IFIT3, IFITM1, IFITM2, IFITM3, IKZF3, IL1R2, IL23A, IL32, IL4I1, IL7R, IRF7, IRF9, ISG15, ISG20, ITGAM, ITGAV, KCNMB4, LACTB, LAMC2, LAMP3, LGALS9, LOXL4, LTB, LY6E, MAMDC2, MGAT3, MMP7, MX1, MX2, NAV2, NCF2, NEURL3, NFKB2, NFKBIA, NOS3, OAS1, OAS2, OASL, OBSCN, PAOX, PARP10, PARP12, PARP14, PARP9, PHF11, PHLDA3, PHLDB2, PI3, PLAC8, PLAU, PLEKHA4, PLSCR1, PML, PODXL, PPP1R14D, PRAP1, PRDM8, PSMB8, PSMB9, PYCARD, RAC2, RASGRP3, RELB, RIGI, RSAD2, S100A3, SEPTIN4, SERPINA1, SGPP2, SH2B3, SH3RF2, SHFL, SLC15A3, SLC26A4, SLFN5, SMAD3, SNCG, SP100, SP110, SP140, SP140L, ST3GAL1, ST3GAL5, STAP2, STAT1, STAT2, STEAP1, TAP1, TMEM140, TNF, TNFAIP3, TNFRSF6B, TNFSF13B, TRIM21, TRIM29, TYMP, UBD, UBE2L6, ULBP2, UPK3B, USP18, VCAM1, WFDC2, WNT10A, WNT4, XAF1, ZBTB46, ZC3HAV1, ZG16B, ZSWIM4
Column: 13073_2021_996_MOESM3_ESM.xlsx-NFKB1-HIT
Caption: for viral RNA [49], which upon binding to RNA leads to the activation of IRF**3**  Additional file 3. Supporting data for Cluster 1 genes (Complete list of HITs and functional enrichment results)

Genes (21): ADGRE1, C3, CCL20, CD83, CXCL1, CXCL3, CXCL8, HDAC9, IL23A, IL32, KRT24, MT1B, MT1H, NFKBIA, NOD2, PI3, SPRR1A, SPRR3, TUBB3, UBD, WFDC2
Column: 13073_2021_996_MOESM3_ESM.xlsx-NOD2-HIT
Caption: for viral RNA [49], which upon binding to RNA leads to the activation of IRF**3**  Additional file 3. Supporting data for Cluster 1 genes (Complete list of HITs and functional enrichment results)

Genes (464): ABCA7, ACTA2, ACTRT3, ADARB1, ADGRF1, ADM, ADPRH, ADRB2, AGAP3, AGPAT3, AHNAK2, AIF1L, ALCAM, ANGPTL6, ANKRD1, ANKRD29, ANXA6, ANXA8L1, AP1S2, AP5B1, APCDD1L, APLF, APOBEC3B, APOBEC3D, APOBEC3F, APOBEC3G, ARHGAP31, ARHGEF28, ARID3B, ARMCX6, AXL, B2M, BACH2, BIK, BIRC3, BST2, C11orf68, C1QTNF6, C1orf116, C4BPB, C4orf36, C5, C6orf132, C6orf15, CA11, CADM4, CALB1, CALD1, CAP2, CAPRIN2, CASP1, CAST, CATSPER1, CAV1, CAV2, CAV3, CAVIN1, CAVIN2, CAVIN3, CCDC102A, CCDC106, CCDC148, CCDC92, CCL5, CCN1, CCNYL1, CD59, CD74, CD83, CDH3, CENATAC, CFB, CITED4, CLCF1, CLDN9, CLIC5, CLTRN, CLU, CMTM3, CNN3, CNTNAP1, COCH, COL16A1, COXFA4L3, CPVL, CPXM1, CREB5, CSF2, CST1, CST6, CTSL, CXCL10, CXCL11, CXCL16, CXCL6, CYP2J2, DBN1, DCBLD1, DCBLD2, DCP1B, DDX60, DEF6, DENND3, DENND5A, DGKA, DHDH, DHX58, DISP2, DKK1, DMKN, DOCK9, DPYSL3, DRAM1, DSE, DTNB, DUSP1, DUSP10, DUSP5, DYRK3, ECI2, EEF1A2, EIF2AK2, ELF5, ELFN2, EMP3, ENTPD4, EPB41L2, EPHX4, EPSTI1, ERAP1, ETS1, EVA1A, FADS1, FADS2, FADS3, FGD2, FGD6, FGFBP1, FJX1, FLNA, FLNB, FLNC, FLRT3, FOSL1, FRMD6, FSCN1, FSTL3, FUT8, FZD2, GADD45B, GALNT10, GALNT5, GAS6, GBP1, GBP4, GCNA, GGH, GJA3, GJB3, GJB4, GLI1, GLIS3, GLS2, GPR87, GPSM1, GPX8, HCFC1R1, HDAC7, HDAC9, HEBP1, HELZ2, HFE, HIP1, HLA-A, HLA-B, HLA-C, HLA-E, HLA-F, HPSE, HSP90AA1, ICAM1, ICAM2, IDS, IFI16, IFI27, IFI27L2, IFI35, IFI44, IFI44L, IFI6, IFIH1, IFIT1, IFIT2, IFIT3, IFITM1, IFITM2, IFITM3, IFNB1, IGFL1, IL11RA, IL15, IL18, IL1R2, IL1RN, IL23A, IL32, IL4I1, IL6ST, IL7, IL7R, INPP4B, IRF1, IRF7, IRF9, ISG15, ISG20, ITGAM, ITGAV, JAK2, JDP2, JPH2, KCTD11, KHDRBS3, KISS1, KLHL22, KLHL5, KRT10, KRT16, KRT17, KRT20, KRT24, KRT40, KRT7, KRT81, KRTAP1-5, KRTAP2-3, KRTAP3-1, LACTB, LAMA3, LAMC1, LAMC2, LAMP2, LAMP3, LAP3, LGALS1, LMO2, LMTK3, LOXL4, LPIN1, LRRIQ4, LTB, MACF1, MAP2, MAP3K14, MARCHF2, MARCHF4, MCUB, ME3, MERTK, MET, MFGE8, MICB, MIMS1, MMP24, MMP7, MOB3C, MR1, MT2A, MX1, MX2, MYL2, MYO1B, N4BP2L2, NABP1, NAMPT, NAV2, NAV3, NCF2, NEURL3, NEXN, NFAT5, NFATC2, NFKB1, NFKB2, NFKBIA, NMI, NNMT, NOCT, NRSN2, NTN4, NUAK2, NUDT6, OAS1, OAS2, OASL, OBSCN, OPTN, PACS1, PALLD, PARP10, PARP12, PARP14, PARP6, PARP9, PDLIM4, PDLIM7, PEPD, PGBD1, PGM1, PHACTR2, PHACTR3, PHC1, PHF11, PHLDB2, PI3, PIM1, PINK1, PKIB, PKIG, PLAU, PLEKHA4, PLSCR1, PML, PODXL, PON3, PPARD, PPM1K, PRCP, PRSS23, PSMB8, PSMB9, PSORS1C1, PTGIR, PXK, RAB13, RAB3IL1, RAB8B, RASGRF1, RASGRP3, RBKS, RBMS2, REC8, RELB, RGS10, RHOD, RIGI, RNF144A, RORA, RSAD2, RTP4, S1PR2, SALL4, SCEL, SEMA3A, SERP2, SERPINB7, SERPINE1, SERPINE2, SERTAD4, SEZ6L2, SFN, SGMS2, SGSH, SGSM2, SH2B3, SH3GL1, SHFL, SIPA1, SLC15A3, SLC22A4, SLC22A5, SLC25A37, SLC26A4, SLC2A12, SLC2A6, SLC35G2, SLC39A8, SLC4A11, SLC8B1, SLC9A2, SLCO1B3, SLCO3A1, SLFN5, SMAD3, SMIM29, SOCS1, SOCS2, SORBS3, SP100, SP110, SP140, SP140L, SPIRE1, STAT1, STAT2, STAT4, STXBP5, SUSD3, SVIL, SYT13, TACSTD2, TAGLN, TAP1, TAP2, TAPBPL, TCEAL3, TCEAL4, TEC, TES, TGFB1, TGFB1I1, TIMP2, TLCD5, TMEM132A, TMEM140, TMEM25, TMEM255B, TMOD3, TNC, TNF, TNFAIP3, TNFRSF6B, TNNC1, TNNC2, TNNT2, TNS1, TRAF1, TRAM2, TRIM21, TRIM29, TRIM38, TRIM5, TRIP6, TSPAN4, TSPAN5, TTPAL, TUBG2, TYMP, UAP1L1, UBA7, UBD, UBE2L6, UBR4, UPK2, UPP1, USP18, VAV1, VCL, VGLL1, WASHC2C, WFDC2, WNT3, WWTR1, XAF1, ZBTB20, ZC3H12C, ZC3HAV1, ZCCHC24, ZDHHC14, ZFP36L1, ZHX2, ZNF185, ZNF862, ZNFX1
Column: 13073_2021_996_MOESM3_ESM.xlsx-ZFP36L1-HIT
Caption: for viral RNA [49], which upon binding to RNA leads to the activation of IRF**3**  Additional file 3. Supporting data for Cluster 1 genes (Complete list of HITs and functional enrichment results)

Genes (425): A4GALT, ABCA7, ABCC5, ACER3, ADA, ADARB1, ADGRG6, ADPRH, AK4, ALDH1A3, ANK3, ANKRD34A, ANTXR2, ANXA1, ANXA6, AP1S2, APCDD1L, APH1B, APLF, APOBEC3B, APOBEC3C, APOBEC3D, APOBEC3F, APOBEC3G, ARHGAP31, ARID3A, ARID3B, ARSA, ASS1, ATF3, ATP2B4, AXL, B2M, B4GALNT1, BCAS4, BCL10, BCL3, BIK, BMF, BST2, C1QTNF1, C3orf52, C6orf15, CAMK1D, CAPN2, CAST, CAVIN3, CCDC24, CCDC69, CCDC88B, CCL2, CCN1, CD40, CD74, CD83, CD99, CDC42EP2, CDC42EP3, CDCP1, CDH3, CDK5R1, CDKN2B, CENATAC, CEP112, CFAP20DC, CFD, CHRNA7, CHST13, CHST6, CHST7, CIMAP1B, CISD1, CLDN9, CLIC6, CLU, CNN3, CNPY4, COL4A1, CPVL, CREB3L2, CREB5, CRTC3, CSF2, CSRNP1, CST1, CST6, CTH, CTHRC1, CTIF, CTSL, CXCL1, CXCL16, CXCL2, CXCL3, CXCL6, CYLD, CYP1A1, CYP1A2, CYP27A1, CYP2J2, CYP2S1, CYSRT1, DAB2, DAPP1, DBN1, DBNDD1, DENND2B, DISP1, DPP4, DSE, DUOX2, DUSP10, DUSP5, EDEM2, EEF1A2, ELFN2, ELL, ELL2, EMP3, EPOP, EPSTI1, ERAP1, ERRFI1, ETS1, FAM43A, FASLG, FBXO32, FCGR2B, FGD6, FGFBP1, FJX1, FLNA, FLNC, FOSL1, FSCN1, FUT3, FZD7, G6PD, GALNT5, GATA3, GBP1, GCLC, GFOD1, GGT1, GJA3, GLIS3, GLS, GLS2, GMPR, GNG12, GPC1, GPX3, GRAMD2A, GRB10, GRPR, GSN, GTF2IRD1, HAS3, HDAC7, HDAC9, HEG1, HES4, HIF1A, HKDC1, HLA-B, HLA-C, HLA-F, HS3ST1, HSPB1, ICAM1, ICAM4, IDS, IER5, IFIH1, IFITM3, IFNAR2, IGFBP5, IGFBP6, IGFL1, IKZF2, IL10RB, IL12A, IL15, IL17C, IL1R2, IL20RB, IL23A, IL32, IL4I1, IL6, IL6ST, INPP4B, IPMK, IRF1, IRF6, IRS2, ISG15, ITGAM, ITGAV, ITPKA, JAK2, KAT2B, KCNE2, KCNK1, KISS1R, KLHDC7B, KLHL5, KREMEN2, KRT18, KRT6A, KRT7, LAMA3, LAMB3, LAMC1, LAMC2, LAMP3, LGALS1, LIX1, LIX1L, LMCD1, LMTK3, LPAR2, LRFN3, LTA, LTB, LTBP1, MACF1, MAML2, MAP3K14, MAPK12, MARCHF4, MELTF, MFGE8, MICB, MMP10, MMP12, MMP24, MOK, MT1A, MT1F, MT1G, MT1H, MT1M, MT2A, MTMR3, MUC21, MUCL3, MYOF, NCOA1, NCOA7, NECTIN3, NECTIN4, NEDD9, NEURL3, NF2, NFATC2, NFKB2, NFKBIA, NPNT, NQO1, NT5E, NUAK2, OAT, OBSCN, OPTN, P3H2, PADI2, PADI3, PADI4, PAOX, PCOLCE2, PDLIM7, PFKFB3, PHACTR2, PHLDA3, PHLDB2, PI3, PIK3AP1, PIM1, PINK1, PITPNM2, PITX1, PKN1, PLA2G4F, PLAU, PLAUR, PLLP, PLP2, PML, POPDC2, PPIF, PRCP, PRDM1, PRDX5, PRDX6, PRNP, PROCR, PSMB8, PSMB9, PTGES, PTHLH, PYCARD, QPCT, RAB11FIP1, RAB3IL1, RAD51B, RASGRP3, RBKS, RCAN1, RELB, RGS10, RHOB, RHOD, RHOV, RIMKLA, RNF215, RPS6KA2, RTN2, RUBCN, RUNX1, S1PR2, SAA1, SAMD4A, SAT1, SCEL, SDC4, SEC14L1, SEC14L2, SEMG2, SERPINA3, SERPINB7, SFN, SFTA2, SGMS2, SGSH, SI, SIX4, SLC11A1, SLC15A3, SLC16A4, SLC23A2, SLC26A9, SLC2A6, SLC39A11, SLC6A9, SLC7A8, SLC9A2, SMPDL3A, SOCS2, SORBS3, SPNS2, SPRR1A, SPRR1B, SPRR2A, SPRR2D, SPRR2E, SPRR2F, SPRR3, SSR4, ST3GAL4, STAP1, STOM, STXBP5, SUCO, SULT2B1, SVIL, SYT7, TACSTD2, TAP1, TAPBP, TAPBPL, TBC1D19, TEC, TENT5A, TFF1, TGFB1, TGFB1I1, THSD4, TICAM1, TIMP2, TMC5, TMEM132A, TMEM171, TMEM25, TMEM80, TMOD3, TMSB4X, TNF, TNFAIP3, TNFRSF18, TNFRSF9, TPST1, TRAF1, TRAM2, TRIM29, TRIM47, TRIP6, TSC22D1, TSPAN1, TSPAN10, TSPAN15, TSPAN4, TSPAN6, TUBB2B, TXK, TXNRD1, TYMP, UBD, UBE2H, UBE2L6, ULBP2, UPP1, USP18, VAV1, WFDC2, WNT10A, WNT3, WNT4, ZHX2, ZMAT5, ZNF185, ZNF296, ZNF436, ZNRF1, ZSWIM4
Column: 13073_2021_996_MOESM3_ESM.xlsx-PITX1-HIT
Caption: for viral RNA [49], which upon binding to RNA leads to the activation of IRF**3**  Additional file 3. Supporting data for Cluster 1 genes (Complete list of HITs and functional enrichment results)

Genes (427): ABCB6, ABCD1, ABCG2, ABHD16A, ACKR4, ACP2, ACSL1, ACSL3, ACSS2, ACY3, ADA, ADAR, ADGRG7, ADM, ALCAM, APOBEC3B, APOBEC3C, APOBEC3D, APOBEC3F, APOBEC3G, APOL1, AQP11, ARHGAP17, ARID3A, ARID3B, ARL5B, ARL9, ASCL2, ASNS, ASPHD2, ATF3, ATL1, ATP11C, B2M, B4GALNT1, B4GALT5, BAK1, BATF, BCO1, BEND7, BIRC3, BLTP3A, BLVRA, BST2, BTN3A1, BTN3A2, BTN3A3, C5orf15, CADPS2, CALCOCO2, CALD1, CALHM5, CAMK1D, CAMTA1, CASP1, CAST, CASZ1, CBR1, CBR3, CCL5, CCND1, CD226, CD40, CD47, CD74, CDCP1, CDKN2B, CEBPB, CFB, CHAC1, CIITA, CIMAP1B, CLEC2B, CLIC5, CMPK2, CNKSR3, CNN3, CPEB3, CPT1A, CSRNP2, CTH, CTIF, CTSO, CUL2, CXCL11, CXCL16, CYLD, CYP1A1, CYP2J2, CYP4F11, CYP4V2, DDC, DDIT3, DDX60, DECR1, DEF8, DENND3, DENND5A, DHRS2, DHX58, DNAJB4, DNAJB9, DNAJC1, DNPEP, DPP4, DPYD, DRAM1, DSC2, DSE, DUSP1, DUSP5, DYNC1H1, EFEMP2, EFR3A, EIF4E3, ENTREP3, EPSTI1, ERAP1, ERAP2, ERN1, ETV7, FAM241A, FAS, FAT3, FBXO7, FCGR2A, FHIP2A, FOXC1, FOXO3, FRMD3, G6PD, GALT, GAS6, GBP1, GBP3, GBP4, GCH1, GCKR, GCLC, GCLM, GCNT2, GCNT3, GDAP1L1, GDF15, GJB2, GLIPR2, GLRX, GLS, GNA13, GRB10, GSDMB, GSDMD, HELZ2, HES4, HEY2, HFE, HIC2, HIVEP1, HLA-A, HLA-B, HLA-C, HLA-DOB, HLA-DRA, HLA-E, HLA-F, HLA-G, HMGCS1, HS6ST1, IDO1, IFI16, IFI30, IFI35, IFI44, IFI44L, IFIH1, IFIT1, IFIT2, IFIT3, IFITM2, IFITM3, IFRD1, IFT172, IFT38, IL12A, IL15, IL15RA, IL18BP, IL18R1, IL7, ILRUN, IRF1, ISG15, ISG20, ITPKA, ITPRIP, JADE2, JAK2, JDP2, KIAA0040, KLF11, KLF4, KLHDC7B, KPNA7, L3HYPDH, LAMA3, LAMB1, LAMP2, LAMP3, LAP3, LGALS9, LGALS9B, LMO2, LMO7, LPIN1, LSS, LYSMD2, MAFG, MAP2, MAP3K14, MAP4K5, MBOAT1, MCUB, MDK, ME1, MICB, MOB3C, MOCOS, MOV10, MPPE1, MR1, MSMO1, MT2A, MTAP, MUC13, MUC16, MX1, MX2, MYCBP2, MYH14, MYOM1, N4BP2L1, NCALD, NCOA7, NEU1, NEXN, NFKBIA, NHS, NIBAN1, NMI, NMUR2, NOD1, NPC1, NPC2, NR2C2, NT5C3A, NTN4, NUB1, NUCB2, NUPR1, OAS1, OAS2, OASL, OGFR, OPTN, OSBPL10, OSGIN1, PALLD, PANX2, PARP10, PARP12, PARP14, PARP3, PARP8, PARP9, PCGF5, PCK2, PDGFB, PHF11, PIGR, PIK3AP1, PIM1, PIP5K1B, PITX2, PJA1, PKIB, PLA1A, PLAAT2, PLAAT4, PLAC8, PLAUR, PLCH1, PLEKHA4, PLEKHF1, PMAIP1, PML, PRDM1, PRKCQ, PRKD2, PRRG4, PSMB10, PSMB8, PSMB9, PSME1, PSME2, PTPN13, PTPRR, PYCARD, RAB43, RAB8B, RABGAP1L, RALGPS1, RASGRP3, RBCK1, RCAN1, RCN1, RENBP, RGS16, RIGI, RIIAD1, RMC1, RNASE1, RNF114, RNF213, RNF24, ROBO3, RP2, RRAGC, RSAD2, RTP4, RUFY4, S1PR2, SAT1, SC5D, SCML1, SCPEP1, SDCBP2, SELENBP1, SEPTIN4, SERPINE1, SETX, SH2B3, SHFL, SIX4, SLC15A3, SLC16A4, SLC25A22, SLC25A28, SLC2A12, SLC2A13, SLC2A5, SLC3A2, SLC45A4, SLC51A, SLC6A9, SLCO1B3, SMIM14, SOCS1, SP100, SP110, SP140, SP140L, SPSB1, SPTA1, SPTLC3, SQOR, SRXN1, SSPN, STAT1, STIM2, SYNPO, TAP1, TAP2, TAPBP, TAPBPL, TBC1D19, TBX3, TCIRG1, TENT5A, TENT5C, TFAP2A, TIPE3, TLE4, TLR3, TMEM131L, TMEM132A, TMEM140, TMEM191B, TMEM268, TMPRSS3, TNFRSF14, TNFRSF1B, TNFSF10, TNFSF13B, TNFSF9, TOX3, TPK1, TRAFD1, TRANK1, TRIB3, TRIM21, TRIM31, TRIM38, TRIM5, TRIM56, TRIP6, TXNRD1, TYMP, UBA7, UBD, UBE2L6, UBR2, UGDH, UGT1A6, USP18, USP42, VAMP5, VASH2, VPS54, WARS1, WASHC4, XAF1, XRN1, ZC3HAV1, ZFYVE26, ZNF296, ZNF618, ZNFX1
Column: 13073_2021_996_MOESM3_ESM.xlsx-IRF1-HIT
Caption: for viral RNA [49], which upon binding to RNA leads to the activation of IRF**3**  Additional file 3. Supporting data for Cluster 1 genes (Complete list of HITs and functional enrichment results)

Genes (196): ABCA7, ACKR4, ACOT4, ADGRG7, ADPRH, AIF1L, ALOX5AP, ANXA6, APOBEC3B, APOBEC3G, ARAP3, ARL9, BEND7, BIK, BOLA2, BST2, C1QTNF1, C5orf24, C6orf15, CAP2, CASP1, CATSPER1, CAVIN2, CCL5, CD83, CDH3, CFB, CHST4, CHST6, CHST7, CKMT1A, CLDN1, CLDN23, CMPK2, CNN3, CPVL, CRYZL1, CTSL, CXCL10, CXCL11, CXCL16, CXCL6, CYP27B1, DDX60, DEF6, DHX58, DNAJA4, DSE, EIF2AK2, EPHX4, EPSTI1, FAM131B, FCAMR, FGD2, FOXD1, FSCN1, GBP1, GBP4, GIGYF1, GPX8, GSDMB, H2BC12, HELZ2, HLA-DOB, HOXD9, ICAM1, ICAM2, IFI16, IFI35, IFI44, IFI44L, IFI6, IFIH1, IFIT1, IFIT2, IFIT3, IFITM1, IFITM2, IFITM3, IFNLR1, IL22, IL23A, IL32, IL4I1, INPP4B, IRF1, IRF7, IRF9, ISG15, ISYNA1, ITPKA, KLF2, KRT16, KRT17, LAMP3, LAT, LEF1, LGALS9, LMO2, LOXL4, LRRC34, LTBP1, LYSMD2, MAMDC2, MATCAP2, MCM6, ME3, MICB, MMP24, MMP7, MT1B, MT1H, MX1, MX2, MYL2, NUDT6, OAS1, OAS2, OASL, PARP12, PARP14, PARP9, PF4, PGM2L1, PHF11, PIGR, PIK3AP1, PLAU, PLEKHF1, PLSCR1, PMEPA1, PML, PPP1R14D, PRSS23, PSMB8, PSMB9, PSORS1C1, PSTPIP2, PXK, RAB32, RAB8B, RARRES1, RASEF, RASGRP3, RHOB, RIGI, RIPK3, RIT1, RSAD2, RTP4, SEPTIN4, SIRPA, SLC15A3, SLC16A14, SLC1A2, SLC2A6, SLC7A9, SLC9A2, SNX10, SP100, SP110, STAT1, STAT5A, STOX1, SVIL, SYS1, TACSTD2, TAP1, TDO2, TDRD7, TGFBR3, TIMP2, TLE4, TMEM154, TMEM35B, TMPRSS3, TNNC1, TNNC2, TPST2, TRIM29, TRIP6, UBA7, UBE2L6, USP18, VASN, VGLL1, WDFY4, WFDC2, WNT11, WNT3, XAF1, ZC3HAV1, ZHX2, ZIC2, ZNF226, ZNF485
Column: 13073_2021_996_MOESM3_ESM.xlsx-GIGYF1-HIT
Caption: for viral RNA [49], which upon binding to RNA leads to the activation of IRF**3**  Additional file 3. Supporting data for Cluster 1 genes (Complete list of HITs and functional enrichment results)

Genes (35): CASP1, CCL5, CD83, CST1, CXCL1, CXCL10, CXCL6, ENHO, HELZ2, IFI44, IFI44L, IFI6, IFIH1, IFITM1, IFITM3, IL23A, KSR1, MAP3K14, MX1, MX2, OTUD3, PARP12, PARP9, PI3, PML, PSMB8, PSMB9, RIGI, SLC15A3, STAT1, TAP1, TFEB, TGFBI, TSPAN33, UBE2L6
Column: 13073_2021_996_MOESM3_ESM.xlsx-OTUD3-HIT
Caption: for viral RNA [49], which upon binding to RNA leads to the activation of IRF**3**  Additional file 3. Supporting data for Cluster 1 genes (Complete list of HITs and functional enrichment results)

Genes (106): ABCA1, AHNAK2, ALDH1A3, APOBEC3B, APOBEC3D, APOBEC3G, ARHGDIB, ARL14, AXL, B4GALT5, BCAS1, CAST, CAV3, CBLB, CEACAM5, CEMIP, CLU, CNGA1, COBL, CTSD, CTSV, CYP2S1, CYP3A4, CYP3A5, DAAM1, DAB2, DBN1, DSP, DTNB, ECM1, EEPD1, ELFN2, EMP3, ERAP2, FGD2, FLNA, FLNC, FOS, FSIP1, GDPGP1, GPSM1, GSN, HLA-C, IGFBP6, IGFL1, IL18, IL23A, IRF1, KLRC3, KPNA7, LAMC2, LFNG, LONRF2, LSP1, LXN, MACF1, MAP2, MAP4K4, MMP7, MTMR11, NEBL, NFATC2, NTN4, PDGFB, PERP, PLA2G2A, PPL, PRB1, PRSS1, PRSS2, PRSS23, PSMB8, PTPRR, RASGRF1, RHBDF2, RIPOR3, RPS6KA2, RYR2, S100A3, S100A5, SLC22A11, SMAD3, SORL1, SOX4, SPEF2, SPIRE1, SPNS2, STAT4, SYTL2, TBX3, TCF7L2, TEAD2, TENT5A, THBS2, THSD4, TNC, TNFRSF18, TNFRSF1B, TOX2, TUBG2, TXK, UBA7, ULBP2, VAMP5, WFDC2, YPEL1
Column: 13073_2021_996_MOESM3_ESM.xlsx-FOS-HIT
Caption: for viral RNA [49], which upon binding to RNA leads to the activation of IRF**3**  Additional file 3. Supporting data for Cluster 1 genes (Complete list of HITs and functional enrichment results)

Genes (66): AKR1C2, ANXA6, ARID3A, CAVIN2, CD55, CDKN2B, CLU, CSRNP2, CST1, CTHRC1, DBN1, EDN3, EPHB6, EPHX4, EXD1, FAM193B, FAM3C, FOXO1, FOXO3, FYB2, GABRP, GDF15, GMFG, GNB5, GPX3, GSN, HLA-A, IER3, IGF2, IL23A, IRF1, IRX5, MDK, MUC2, NFKBIZ, NHS, NR4A2, PAPSS1, PGM5, PKIG, PLAAT4, PLEKHH2, PLK2, PRDM8, PROX1, PRSS23, RGCC, RUNX3, SALL4, SANBR, SAT1, SEC14L2, SIX4, SMAD3, SPINK1, SPRY4, TBC1D19, TBC1D8, THBS1, THBS2, TMX4, TNFRSF19, TNFSF11, TRIB2, TUBB3, ZNRF1
Column: 13073_2021_996_MOESM3_ESM.xlsx-FOXO1-HIT
Caption: for viral RNA [49], which upon binding to RNA leads to the activation of IRF**3**  Additional file 3. Supporting data for Cluster 1 genes (Complete list of HITs and functional enrichment results)

Paper: PMC8582123 (part 1 of 2)
